Gene lists read by software from the paper's tables and supplementary files (Rummagene). Names were converted to human gene symbols, whatever the organism studied; row order is not kept.

Genes (26): CCL7, IL1RN, IL17A, VEGFA, CXCL10, IL7, IL15, IL5, IL2, IL10, CXCL9, HGF, CCL2, IL13, CCL27, TNFSF10, LIF, IL3, TNF, MIF, IL9, IL4, KITLG, IL6, CCL5, IL18
Column: 41467_2021_21907_MOESM8_ESM.xlsx-Fig_2a_Fig_S4a-Unnamed_11; 41467_2021_21907_MOESM8_ESM.xlsx-Fig_2f-h_Fig_S4b-f-Unnamed_5; 41467_2021_21907_MOESM8_ESM.xlsx-Fig_3e-Unnamed_5; 41467_2021_21907_MOESM8_ESM.xlsx-Fig_S3a_b-Results_of_two-sided_Mann-Whitney_U_tests_between_mild_patients_and_healthy_controls; 41467_2021_21907_MOESM8_ESM.xlsx-Fig_S3a_b-Results_of_two-sided_Mann-Whitney_U_tests_between_severe_patients_and_healthy_controls; and 1 more

Genes (23): IL9, CXCL9, CCL5, IL2, IL5, CCL7, IL4, VEGFA, TNF, IL17A, IL7, CCL27, IL15, CCL2, IL3, IL6, KITLG, CXCL10, IL13, IL10, IL18, HGF, TNFSF10
Column: 41467_2021_21907_MOESM8_ESM.xlsx-Fig_3b-Relative_values_used_for_heatmap

Paper: PMC7955129
